Gene lists read by software from the paper's tables and supplementary files (Rummagene). Names were converted to human gene symbols, whatever the organism studied; row order is not kept.

Genes (20): C2 C9 POLR3E POLR3F CD82 NUCLEOLIN C5 PLAC8 POLR3G BBS9 C3 TBL1XR1 C4A C7 POLR3H MIEN1 CKLF C12orf57 SUPT20H C6
Column: 41598_2025_Article_22932.nxml-Table_1-Attributes

Paper: PMC12603233
